Paper: PMC9756862
Source: Rummagene, which extracts columns of genes from supplementary tables. Genes are given as human symbols even where the study used another organism, and not in the table's order.

Column: peerj-10-14405-s002.docx-0-Unnamed_0
Caption: shown in Tables 2 and 3. Other data are presented in Table S1 and **S2**  Relative expression of genes in subcutaneous adipose tissue of low (LRFI) and high (HRFI) residual feed intake pigs housed in good or poor hygiene conditions for six weeks1Probability values for the effect of hygiene conditions (Hyg), genetic lines (Line), and their interaction. Values are means ± SEM (n = 5 − 10 pigs/experimental group)  Click here for additional data file
Genes (10): CEBPA CS DLK1 FABP4 IGF2 IL15 LIPE MT-CO3 SOD2 UCP3
